Paper: PMC9729304 (part 19 of 25)
Gene lists read by software from the paper's tables and supplementary files (Rummagene). Names were converted to human gene symbols, whatever the organism studied; row order is not kept.

Column: 41467_2022_35043_MOESM8_ESM.xlsx-ACI_Control_cluster7-gene
Caption: cell expressing G2/M cell cycle phase markers (G2/Mhigh) or progenitor-like cells expressing alveolar markers (Elf**5**)  Supplementary Dataset 5
Genes (1908): AAMP, ABCA1, ABCA3, ABCC8, ABCF1, ABHD14B, ABHD17C, ABHD2, ABRACL, ACAA2, ACACB, ACADS, ACAT1, ACE2, ACER2, ACKR3, ACLY, ACP3, ACP5, ACP6, ACRBP, ACSM3, ACTA1, ACTA2, ACTB, ACTG1, ACTG2, ACTN1, ACTR3, ACVR1, ACVR2A, ADAMTS1, ADAMTS2, ADAMTS3, ADAMTS4, ADAMTS9, ADD1, ADD3, ADGB, ADGRA3, ADGRF5, ADGRG1, ADGRL2, ADIPOR1, ADPGK, ADRA1A, AEBP1, AFAP1, AFAP1L2, AFDN, AFTPH, AGPS, AGRN, AGTRAP, AHNAK, AIG1, AJUBA, AK2, AK3, AKAP12, AKAP9, AKR1B1, AKT3, AKTIP, ALAD, ALCAM, ALDH2, ALDH7A1, ALDOA, ALPL, AMOTL1, AMPD3, ANGPTL4, ANKH, ANKRD11, ANKRD13C, ANKRD50, ANO1, ANO3, ANPEP, ANXA1, ANXA4, ANXA5, ANXA6, AOC3, APBB1IP, APH1A, APH1B, APOE, APP, APPL2, AQP5, AR, AREG, ARF3, ARF4, ARFGAP3, ARFGEF3, ARG1, ARGLU1, ARHGAP20, ARHGAP21, ARHGAP23, ARHGAP26, ARHGAP29, ARHGAP35, ARHGAP42, ARHGAP8, ARHGEF10, ARHGEF25, ARHGEF28, ARHGEF40, ARID1A, ARID5A, ARL5B, ARL6IP5, ARPC1A, ARPC1B, ARPC5L, ARRDC1, ARRDC4, ART4, AS3MT, ASAH1, ASAP1, ASAP2, ASPH, ATAD2, ATF4, ATP1A1, ATP1A2, ATP1B1, ATP1B3, ATP2A2, ATP2A3, ATP2B1, ATP2B4, ATP5MC2, ATP5MG, ATP6V1B2, ATP7B, ATP8B1, ATRN, ATRNL1, ATXN10, AVPI1, AXL, AZIN1, B2M, B3GALNT1, BACE2, BAIAP2, BAIAP2L1, BAMBI, BAZ2B, BCHE, BCKDHA, BCKDHB, BCL2L11, BCL3, BCL6, BECN1, BEND5, BGN, BHLHE40, BICDL2, BIK, BIRC2, BLMH, BLTP3B, BLVRB, BMPR1B, BNIP2, BNIP3L, BNIPL, BOC, BRD1, BRD8, BRK1, BRMS1, BSDC1, BSG, BSPRY, BST2, BTF3, BTG2, BTN1A1, BTRC, C1QBP, C1R, C1S, C4B, CABCOCO1, CACNA1C, CACNA2D1, CACYBP, CADPS2, CALD1, CALM1, CALM2, CALM3, CALML3, CALU, CAMK2N1, CAMK4, CAMSAP2, CAP1, CAPG, CAPN2, CAPN8, CAPZB, CARHSP1, CAST, CAV1, CAV2, CAVIN1, CAVIN2, CAVIN3, CBFB, CBLB, CBLC, CBR4, CBX4, CCDC107, CCDC125, CCDC47, CCDC50, CCDC88A, CCN1, CCN2, CCND1, CCND2, CCNG1, CCNL1, CCPG1, CCS, CCSER1, CCT2, CCT4, CCT5, CCT7, CD14, CD164, CD164L2, CD200, CD24, CD276, CD302, CD59, CD63, CD81, CD82, CD99, CDC37, CDC42EP3, CDC42EP4, CDC50B, CDCA7L, CDH13, CDH3, CDK17, CDK2AP2, CDK6, CDKN1A, CDKN1C, CDO1, CDR2, CEACAM1, CEBPB, CEBPD, CECR2, CEMIP2, CENPB, CENPV, CEP126, CEP162, CEP164, CEP70, CEP85L, CFAP20, CFAP298, CFI, CFL1, CFL2, CGN, CGNL1, CHCHD3, CHD2, CHD3, CHD6, CHD7, CHI3L1, CHKA, CHMP4C, CHN1, CHSY1, CHURC1, CIAO2A, CIRBP, CIRSR, CISD1, CITED1, CKB, CKS1B, CLCN3, CLDN3, CLDN4, CLDN7, CLDN8, CLDND1, CLIC4, CLINT1, CLIP2, CLMN, CLSTN1, CLU, CMC1, CMPK1, CMTM5, CMTM8, CNN1, CNOT1, CNPY2, CNST, COA3, COL12A1, COL14A1, COL16A1, COL17A1, COL18A1, COL2A1, COL4A1, COL4A2, COL4A4, COL5A2, COL6A1, COL6A2, COL7A1, COL9A1, COL9A2, COL9A3, COMMD1, COMT, COPS4, COPS5, COPS9, COX14, COX16, COX17, COX5A, COX6A1, COX6B1, COX7A2L, COX7C, COX8A, CP, CPAP, CPD, CPM, CPNE8, CPSF6, CPT1A, CRABP2, CRB3, CREB3L4, CRELD1, CREM, CRIM1, CRISPLD2, CRYAB, CRYL1, CSNK1G2, CSRNP1, CSRP1, CST3, CST6, CTIF, CTNNAL1, CTNNBIP1, CTNND2, CTSE, CTSL, CTTNBP2, CTTNBP2NL, CUL3, CXCL1, CXCL14, CXCL2, CXCL3, CYB5A, CYB5R1, CYP2U1, CYRIA, CYSTM1, DAB2, DACT3, DAD1, DAG1, DAP3, DCLK1, DCTN3, DDI2, DDIT3, DDIT4, DDT, DDX17, DDX24, DDX39B, DDX3X, DDX41, DDX46, DEK, DENND2C, DEPTOR, DERA, DGKI, DGKZ, DHRS3, DHRS4, DHX32, DHX9, DIAPH1, DIP2C, DIPK2A, DIXDC1, DKC1, DKK3, DLG3, DLK2, DLL1, DMD, DMXL1, DMXL2, DNAJA1, DNAJB1, DNAJB4, DNAJC1, DNASE2, DNMT3A, DNPH1, DOCK5, DOHH, DOP1B, DPEP1, DPM2, DPYSL2, DPYSL3, DSC2, DSC3, DSP, DST, DSTN, DTD1, DTX3L, DUSP14, DUSP6, DUSP7, DUSP8, DYNC2I1, DYNLL2, DYNLRB2, DZIP1, DZIP1L, ECHDC1, ECI1, EDNRA, EEF1A1, EEF1B2, EEF1D, EEF1G, EEF2, EEF2K, EFEMP2, EFNA1, EFNB1, EFNB2, EFR3A, EFS, EGFL6, EGFR, EGR1, EGR2, EHD2, EHD4, EHMT2, EID1, EIF1AX, EIF2A, EIF2AK3, EIF2AK4, EIF2B2, EIF2B3, EIF2S3, EIF3A, EIF3D, EIF3F, EIF3G, EIF3H, EIF3J, EIF3K, EIF3L, EIF3M, EIF4B, EIF4E2, EIF4G1, EIF4G2, EIF4G3, EIF4H, EIF5A, ELF3, ELF5, EML2, EML4, EMP1, EMP2, ENAH, ENC1, ENG, ENHO, ENO1, ENOX1, ENPP3, ENPP5, ENTPD1, EPAS1, EPB41, EPB41L3, EPCAM, EPHB1, EPHX1, EPS15, EPS8, EPSTI1, ERAP1, ERBB3, ERBB4, ERLEC1, ERN1, ERRFI1, ESR1, ESRP1, ESRRG, ETFB, ETHE1, ETNK1, ETS2, ETV5, EVA1B, EVA1C, EVL, EVPL, EXOC6, EXOSC5, EXPH5, EXT1, EZR, F11R, FABP5, FADS1, FAF1, FAM107B, FAM114A1, FAM13C, FAM184A, FAM20C, FAM241B, FAM3C, FARP1, FAT1, FAT2, FAU, FBLIM1, FBLN2, FBN1, FBP2, FBXL22, FBXO11, FBXO32, FBXO6, FCHSD2, FDPS, FERMT1, FERMT2, FEZ1, FGD6, FGF1, FGFR1, FGFRL1, FHDC1, FHIP2A, FHOD3, FILIP1L, FJX1, FKBP9, FLNA, FMOD, FNBP1L, FNBP4, FNDC1, FNDC7, FOS, FOSB, FOSL1, FOXC1, FOXN3, FOXO1, FOXP2, FRMD4B, FRMD6, FRYL, FST, FSTL1, FTH1, FUBP1, FUCA1, FURIN, FUT8, FXYD3, FYN, FYRD1, FZD1, FZD7, G0S2, GADD45A, GADD45B, GADD45G, GADD45GIP1, GALNT12, GALNT18, GALNT2, GALNT7, GAPDH, GAS1, GAS6, GASK1B, GATA3, GATAD2A, GATD3, GCC2, GCDH, GCNT1, GCNT2, GDA, GDE1, GDF15, GDPD5, GEM, GFUS, GGH, GGTA1, GHR, GJA1, GKAP1, GLO1, GLRX3, GLRX5, GLS, GLS2, GLYR1, GNAI2, GNAS, GNB2, GNG10, GNG13, GNL2, GOLGA4, GOLGB1, GOLIM4, GOLM2, GP2, GPATCH4, GPC4, GPCPD1, GPM6B, GPNMB, GPRC5B, GPSM2, GPSM3, GPX8, GRB10, GRB14, GRHL2, GRHPR, GRK5, GSN, GSTA4, GSTO1, GSTP1, GSTT2, GSTZ1, GTF2A1, GULP1, H1-4, H1-5, H3-3A, H3-5, H4C2, HACD1, HADH, HAP1, HAS2, HDGFL3, HEPACAM2, HGF, HID1, HIF1A, HIGD2A, HINT1, HINT2, HIVEP3, HK1, HM13, HMGCS2, HMGN2, HMGN3, HMOX1, HNRNPAB, HNRNPUL2, HOMER2, HOOK1, HOOK2, HSP90AB1, HSP90B1, HSPA1B, HSPA2, HSPB1, HTRA1, HUNK, HYPK, ICA1, ICAM1, ID4, IDH1, IER3, IER5, IER5L, IFI44, IFITM3, IFNGR2, IFRD1, IGBP1, IGF1R, IGF2R, IGFBP2, IGFBP4, IGFBP5, IGFBP7, IGSF10, IL17B, IL6, IL6R, ILK, IMPDH2, INPP5F, IP6K2, IQGAP2, IRAG1, IRF1, IRF2BP2, IRS2, IRX1, IRX3, IRX4, ISG20, ITGA1, ITGA6, ITGA8, ITGAV, ITGB1, ITGB6, ITM2B, ITPR1, ITPR2, ITPR3, ITPRID1, IVD, JAG2, JAM2, JAM3, JDP2, JMJD1C, JMY, JOSD2, JTB, JUN, JUNB, JUND, KANK1, KARS1, KAT6B, KCNH1, KCNK1, KCNQ5, KCTD1, KCTD15, KCTD4, KCTD5, KDELR1, KDELR3, KDM1A, KDM5B, KIDINS220, KIF13A, KIF16B, KIRREL1, KIT, KITLG, KLC3, KLF10, KLF13, KLF3, KLF4, KLF7, KLHL22, KLHL29, KMT2E, KMT5A, KRT14, KRT15, KRT17, KRT18, KRT23, KRT5, KRT7, KRT8, KRTCAP2, KTN1, LAD1, LAGE3, LAMA1, LAMB1, LAMB3, LAMC1, LAMC2, LAMP1, LAMTOR1, LAMTOR2, LAMTOR4, LAPTM4A, LAPTM4B, LARS1, LASP1, LATS2, LBH, LBP, LCMT1, LCN2, LCP1, LDHA, LDHB, LDLR, LDLRAD4, LENG8, LGALS7, LGALSL, LGMN, LGR4, LHFPL2, LHFPL6, LIFR, LIG3, LIMA1, LIMS2, LIX1L, LMNA, LMO1, LMO4, LMO7, LMOD1, LMTK2, LNX1, LONRF3, LPAR1, LPCAT2, LPIN2, LPL, LRBA, LRCH1, LRIG3, LRP1, LRP10, LRP12, LRP6, LRRC8C, LRRC8D, LRRFIP1, LSR, LTBP1, LTBP2, LTBP4, LUC7L3, LUZP1, LYPD3, LYPLAL1, MACF1, MACROH2A1, MACROH2A2, MAD2L2, MAEA, MAFB, MAFG, MAGED2, MAGI1, MAGI2, MAGI3, MAL2, MAML2, MAN1A1, MAN1A2, MAN1C1, MAN2A1, MAN2B1, MAP1B, MAP1LC3A, MAP2, MAP3K1, MAP3K13, MAP3K2, MAP3K20, MAP4, MAPK13, MAPK14, MARCKS, MARVELD3, MAT2A, MATN2, MATR3, MBP, MCAM, MCF2L, MCTP2, MDFI, MDFIC, MDK, MDM2, MED1, MED13L, MEF2A, MEF2C, MEGF10, MERTK, MET, MFGE8, MFSD6, MFSD6L, MGARP, MGAT4B, MGAT5, MGLL, MGP, MGST3, MICALL1, MICOS10, MIDEAS, MIEN1, MINDY1, MKNK2, MLPH, MME, MMP15, MMP2, MNS1, MOCS2, MPDZ, MPND, MPP7, MPPED2, MPRIP, MPST, MPZL2, MRPL14, MRPL15, MRPL23, MRPL52, MRPL54, MRPL9, MRPS12, MRPS14, MRPS15, MRPS18B, MRPS21, MRPS23, MRPS24, MRPS33, MRPS34, MRPS5, MRPS9, MSRB1, MSRB2, MSRB3, MT-ATP6, MT-CO1, MT-CO2, MT-CO3, MT-CYB, MT-ND3, MT-ND4, MT-ND5, MT-ND6, MT1M, MT2A, MTCL1, MTFR1L, MTHFD1L, MUC15, MUSTN1, MXD4, MXRA8, MYB, MYBBP1A, MYC, MYCBPAP, MYG1, MYH11, MYL12A, MYL6, MYL9, MYLK, MYO5B, MYO5C, MYO6, MYOF, NABP1, NACA, NACC2, NAMPT, NANS, NAP1L1, NASP, NAV2, NAXD, NBR1, NCALD, NCEH1, NCOA1, NCOA7, NDEL1, NDRG1, NDRG2, NDUFA6, NDUFB8, NDUFB9, NDUFC2, NECAP2, NECTIN1, NECTIN2, NECTIN3, NEDD4, NEDD4L, NEDD9, NEO1, NET1, NEURL3, NEXMIF, NEXN, NF1, NFE2L2, NFIB, NFIL3, NFKB1, NFKBIA, NFYB, NGRN, NIBAN1, NID1, NIN, NIPSNAP2, NIPSNAP3B, NKAPD1, NKTR, NME2, NME3, NNAT, NOB1, NOCT, NOL7, NOP53, NOTCH1, NOTCH2, NPAS2, NPDC1, NPM1, NPTN, NPTX2, NR4A1, NR4A2, NRARP, NREP, NRG1, NRG2, NRP2, NSA2, NSD2, NSD3, NSMF, NT5E, NTAN1, NTN1, NTRK3, NUCB2, NUDT2, NUDT21, NUDT4, NUMA1, NXPH3, OAT, OCLN, OGFRL1, OGT, OLA1, OLAH, OLFML2A, ORAI2, OSBP, OSBPL6, OSMR, OSR1, OTOS, OXA1L, OXCT1, OXR1, P2RX4, P4HA1, P4HB, PABPC1, PABPC4, PABPN1, PAICS, PAK1, PALM2AKAP2, PALS1, PAM, PANK3, PANX1, PAPSS1, PAQR5, PARD3B, PARD6G, PARK7, PARP14, PARP9, PARVA, PAWR, PAXX, PBX3, PBXIP1, PCBP2, PCCB, PCDH10, PCDH18, PCDH7, PCDH9, PCDHGC3, PCF11, PCK2, PCNA, PCP4, PDAP1, PDCD4, PDE4B, PDE4DIP, PDE7A, PDGFA, PDGFC, PDHA1, PDIA3, PDIA5, PDK4, PDLIM3, PDLIM4, PDLIM5, PDLIM7, PDPN, PDZD2, PDZD8, PDZRN3, PEBP1, PEG3, PELI2, PELO, PERP, PEX11A, PFDN1, PFDN5, PFKP, PFN1, PGAP2, PGF, PGLS, PGM5, PGPEP1, PGR, PGRMC1, PGRMC2, PHACTR2, PHB1, PHF14, PHLDA1, PHLDA3, PHLDB1, PIGP, PIGT, PIGX, PIK3CA, PIK3R1, PINK1, PIP5K1B, PKIB, PKP4, PLA2G12A, PLA2R1, PLAAT3, PLAT, PLAU, PLCB4, PLCE1, PLCL2, PLD5, PLEK2, PLEKHA4, PLEKHB1, PLEKHF1, PLEKHH2, PLEKHH3, PLET1, PLIN2, PLK2, PLK3, PLOD1, PLP2, PLPP1, PLPP2, PLPP3, PLTP, PLXDC2, PLXNB2, PMEPA1, PMP22, PMVK, PNISR, PNN, PNRC1, POF1B, POGK, POGLUT1, POLR3GL, POPDC2, POR, POSTN, POU3F3, PPDPF, PPFIBP1, PPIB, PPL, PPM1L, PPP1CA, PPP1CB, PPP1R12A, PPP1R12C, PPP1R14A, PPP1R14B, PPP1R15A, PPP1R1B, PPP3CA, PRAG1, PRDX1, PRDX2, PRDX3, PRDX6, PRELP, PREX2, PRICKLE1, PRKAB1, PRKAR2B, PRKCA, PRKCI, PRKCSH, PRLR, PRNP, PROCR, PROS1, PRR27, PRR7, PRSS22, PRSS23, PSAP, PSD3, PSMA4, PSMB5, PSMB9, PSMD8, PSME1, PSME2, PTBP3, PTGDS, PTGES3L, PTK2B, PTMS, PTN, PTP4A1, PTPN1, PTPN14, PTPRD, PTPRE, PTPRF, PTPRM, PTPRZ1, PTX3, PUM1, PXDC1, PXDN, PXN, RAB10, RAB11FIP1, RAB17, RAB20, RAB22A, RAB25, RAB27A, RAB31, RAB32, RAB3D, RAB5IF, RAB6A, RABAC1, RABGAP1, RAC1, RACK1, RAD18, RALBP1, RAP1A, RAP1B, RAP1GAP, RASA1, RASEF, RASL10A, RASL11A, RASL12, RASSF4, RASSF8, RASSF9, RB1, RBBP6, RBBP8, RBM19, RBM26, RBM3, RBMS3, RBMX, RBP1, RBPMS, RBX1, RCAN1, RCHY1, RCN1, RCN2, RCN3, REEP5, RELA, RELL1, RELN, RESF1, REXO2, REXO5, RFLNB, RGL3, RGS2, RHOB, RHOC, RHOJ, RHOV, RHPN2, RIN2, RIOK3, RNASEH2A, RNASET2, RND3, RNF10, RNF128, RNF144B, RNF150, RNF19A, RNF19B, RNF213, RNF6, RNF7, RNH1, RNPEP, RNPS1, ROCK2, ROR2, RPL10, RPL10A, RPL11, RPL12, RPL13, RPL13A, RPL14, RPL15, RPL17, RPL18, RPL18A, RPL19, RPL22L1, RPL23, RPL23A, RPL24, RPL26, RPL27, RPL27A, RPL28, RPL29, RPL3, RPL30, RPL31, RPL32, RPL34, RPL35, RPL36, RPL36A, RPL36AL, RPL37A, RPL39, RPL4, RPL41, RPL5, RPL6, RPL7, RPL9, RPLP0, RPLP1, RPN1, RPP40, RPRM, RPS10, RPS11, RPS12, RPS15, RPS15A, RPS16, RPS17, RPS18, RPS19, RPS19BP1, RPS2, RPS20, RPS21, RPS23, RPS24, RPS25, RPS27, RPS27A, RPS27L, RPS28, RPS29, RPS3, RPS3A, RPS4X, RPS5, RPS7, RPS8, RPSA, RRAGA, RRAS, RSPH9, RSRP1, RSU1, RTN1, RTN4, RTRAF, RYBP, RYR3, S100A10, S100A11, S100A6, SACK1F, SAMD4A, SAMD4B, SAMD8, SARAF, SASH1, SAT1, SBSN, SCAP, SCARA3, SCARB2, SCD5, SCG5, SCHIP1, SCNN1A, SCUBE2, SDC1, SDC3, SDC4, SDF2, SDHAF1, SDK2, SEC11A, SEC61A1, SEC61B, SECISBP2L, SELENOH, SELENOP, SEM1, SEMA3A, SEMA3C, SEMA5A, SEMA6D, SERF2, SERINC2, SERINC5, SERP1, SERPINB5, SERPINB9, SERPINE1, SERPINE2, SERPINH1, SERTAD1, SERTAD2, SERTAD4, SESN2, SETBP1, SFR1, SFRP1, SFRP2, SFXN3, SGK1, SH2D4A, SH3D19, SH3GLB1, SH3GLB2, SH3PXD2A, SH3YL1, SHANK2, SHISA8, SHROOM3, SHTN1, SIDT1, SIK1, SIRT5, SKIL, SKP1, SLC12A2, SLC14A1, SLC16A1, SLC1A1, SLC1A5, SLC20A1, SLC23A2, SLC25A25, SLC25A30, SLC25A39, SLC25A4, SLC2A1, SLC2A4, SLC30A1, SLC35F5, SLC38A2, SLC39A14, SLC39A7, SLC3A2, SLC41A1, SLC43A2, SLC44A1, SLC44A3, SLC45A4, SLC66A2, SLC6A6, SLC6A8, SLC7A11, SLC7A5, SLC8A1, SLCO3A1, SLK, SLMAP, SMAD7, SMAGP, SMAP1, SMARCA1, SMARCA2, SMARCA4, SMARCC2, SMARCD2, SMDT1, SMIM14, SMIM22, SMIM3, SMIM31, SMOC2, SMTN, SNAI2, SND1, SNORC, SNRNP70, SNRPD2, SNRPE, SNRPF, SNW1, SNX18, SOBP, SOCS1, SOCS3, SOCS5, SOD2, SORBS1, SORT1, SOSTDC1, SOWAHC, SOX10, SOX5, SP3, SPAG9, SPARC, SPART, SPATA13, SPATS2L, SPCS2, SPCS3, SPDEF, SPECC1, SPEF2, SPEG, SPHK1, SPINT1, SPINT2, SPRED1, SPRY1, SPTBN1, SPTBN2, SQSTM1, SRC, SREBF1, SREBF2, SRF, SRGAP3, SRGN, SRPRA, SRPX, SRSF1, SRSF5, SRSF6, SSBP3, SSPN, SSR2, SSR4, SSX2IP, ST13, ST14, ST3GAL1, ST3GAL4, ST6GAL1, ST6GALNAC2, STAP2, STARD10, STARD3, STAT3, STC2, STEAP4, STIM1, STK39, STK40, STON2, STRBP, STX16, STXBP3, SUCO, SUGT1, SULF2, SUPT6H, SUSD6, SVIL, SVIP, SYF2, SYNM, SYNPO2, SYS1, SYTL2, TACC1, TAF10, TAFA5, TAGLN, TAGLN2, TANC1, TANK, TAOK3, TAS1R2, TAX1BP1, TBC1D1, TBC1D8, TBX3, TCEA3, TCF7L2, TDG, TEAD1, TEAD2, TECPR1, TECR, TENM2, TES, TESC, TFAP2B, TFAP2C, TGFB1, TGFB1I1, TGFBR3, TGM2, THBS1, THOP1, THRAP3, THRB, THRSP, TIAM1, TIFA, TIMM10B, TIMM13, TIMP1, TIMP2, TIMP3, TINAGL1, TIPARP, TKT, TLCD4, TLE3, TLE4, TLL1, TLN1, TM4SF1, TM9SF2, TM9SF3, TM9SF4, TMED10, TMED2, TMED3, TMED9, TMEM123, TMEM150C, TMEM164, TMEM176B, TMEM179B, TMEM183A, TMEM200C, TMEM205, TMEM47, TMEM50B, TMEM59, TMEM63A, TMEM63B, TMEM98, TMOD3, TMSB10, TMSB4X, TNFAIP3, TNFRSF11A, TNFRSF11B, TNFRSF19, TNFRSF1A, TNFRSF21, TNFSF10, TNFSF12, TNFSF13, TNIK, TNRC6A, TNS1, TNS3, TOB1, TOP1, TOR1AIP1, TOR1AIP2, TOX3, TP53BP1, TP53I11, TP53I3, TP53INP2, TP63, TP73, TPD52, TPD52L1, TPM1, TPM2, TPM4, TPR, TPT1, TRABD, TRAF4, TRAK2, TRAM1, TRAPPC6A, TRERF1, TRIB1, TRIL, TRIM2, TRIM29, TRIM34, TRIM8, TRIOBP, TRIP11, TRIP12, TRIT1, TRMT112, TRMT6, TRPS1, TSC22D1, TSHZ2, TSKU, TSPAN1, TSPAN12, TSPAN13, TSPAN2, TSPAN3, TSPO, TSPYL2, TSR1, TST, TTC14, TTC28, TTC7A, TTC9, TUBA1A, TUBA1B, TUBB, TUBB2A, TUBB6, TUSC3, TUT4, TXNDC17, TXNIP, UACA, UBA5, UBA52, UBASH3B, UBC, UBE2H, UBE2S, UBE4B, UBN2, UCP2, UFL1, UFM1, UGT1A1, ULK1, UNC119B, UNC5B, UPK1B, UPK3A, UQCC3, UQCRFS1, UQCRH, USP1, USP3, UTRN, VAPB, VAV3, VBP1, VCAN, VCL, VDAC1, VDR, VILL, VIM, VPS13A, VPS13C, VPS36, VPS37B, VSIR, VWA1, WASHC3, WDFY2, WDR1, WEE1, WFDC2, WIPF1, WNK4, WNT4, WNT5B, WNT6, WSB1, WWP1, WWTR1, XBP1, XDH, YAP1, YBX3, YES1, YTHDC1, YWHAE, YWHAG, ZBED3, ZBTB10, ZBTB20, ZBTB38, ZBTB43, ZC3H11A, ZC3H12A, ZC3H15, ZCCHC24, ZDHHC14, ZDHHC18, ZFAND2A, ZFAND5, ZFHX3, ZFP36L1, ZFP36L2, ZKSCAN1, ZMIZ1, ZMYND8, ZNF106, ZNRF2, ZYX

Column: 41467_2022_35043_MOESM8_ESM.xlsx-ACI_Control_cluster8-gene
Caption: cell expressing G2/M cell cycle phase markers (G2/Mhigh) or progenitor-like cells expressing alveolar markers (Elf**5**)  Supplementary Dataset 5
Genes (1137): ABHD14B, ACAA2, ACACB, ACKR3, ACLY, ACRBP, ACSL1, ACSM3, ACTA1, ACTA2, ACTB, ACTG1, ACTG2, ACTN1, ACTN4, ACTR3, ADAMTS1, ADAMTS12, ADAMTS2, ADAMTS9, ADD3, ADGRA3, ADGRL2, ADIPOR1, AEBP1, AFAP1, AFAP1L2, AFDN, AGPAT3, AJUBA, AKAP12, AKR1B1, ALCAM, ALDH2, ALDH7A1, ALDOA, ALDOC, ALPL, ANKRD11, ANO3, ANO6, ANPEP, ANTXR1, ANXA1, ANXA11, ANXA2, ANXA4, ANXA8, AOC3, APH1A, APLP2, APOE, APPL2, AQP5, AR, AREG, ARF3, ARFGEF3, ARG1, ARHGAP20, ARHGAP21, ARHGAP31, ARHGAP5, ARHGAP8, ARL6IP5, ARPC1A, ARPC1B, ARRDC4, ART4, ASAH1, ATF3, ATF4, ATP1A2, ATP1B3, ATP2A2, ATP2B4, ATP2C2, ATP5MG, ATP6V1B1, ATP6V1B2, ATRN, ATRNL1, AXL, AZIN1, B2M, BACE2, BAG1, BAIAP2, BAIAP2L1, BARX2, BASP1, BAZ2B, BCHE, BCKDHB, BGN, BHLHE40, BIRC2, BLOC1S6, BMPR1B, BOD1L1, BRI3, BRMS1, BSPRY, BST2, BTN1A1, C1GALT1, C1R, C1S, C4B, CABCOCO1, CACNA1C, CACNA2D1, CADPS2, CALD1, CALM2, CALML3, CALR, CALU, CAMK4, CANX, CAP1, CAPG, CAPZB, CARHSP1, CAV1, CAVIN1, CAVIN2, CAVIN3, CCDC107, CCDC50, CCDC88A, CCDC88C, CCN1, CCN2, CCND1, CCND2, CCPG1, CCSER1, CD14, CD164, CD164L2, CD200, CD24, CD320, CD59, CD63, CD82, CDC50B, CDCP1, CDH13, CDH3, CDKN1C, CDO1, CDR2, CEACAM1, CEBPB, CEMIP2, CFAP298, CFI, CFL1, CGN, CGNL1, CHI3L1, CHMP4C, CHST1, CHSY1, CIB2, CIRBP, CITED1, CKB, CLCA1, CLCN3, CLDN3, CLDN4, CLDN7, CLDN8, CLIC1, CLSTN1, CLTA, CLU, CMTM8, CNN1, CNP, CNPY2, COBL, COBLL1, COL12A1, COL17A1, COL18A1, COL2A1, COL4A1, COL4A2, COL4A4, COL5A2, COL6A1, COL6A2, COL7A1, COL9A1, COL9A2, COMT, COPB1, COX5A, COX6A1, COX8A, CPNE8, CRABP2, CRB3, CREB3L4, CREB5, CRIM1, CRISPLD2, CSF3, CSN1S1, CSN3, CSNK1A1, CSRP1, CST6, CTNNAL1, CTNND2, CTSA, CTSB, CTSC, CTSH, CTTNBP2, CX3CL1, CXCL1, CXCL14, CXCL2, CXCL3, CYB561, CYP24A1, DAB2, DACT3, DAG1, DAPK1, DCLK1, DDOST, DDT, DDX3X, DECR1, DEK, DERA, DGKI, DIP2C, DIPK2A, DKK3, DLK2, DLL1, DNAJA1, DNAJB1, DNAJC3, DNASE2, DOCK8, DPEP1, DPYSL3, DSC3, DSP, DST, DSTN, DUOX1, DUOXA1, DUSP22, DUSP6, DUSP7, DUSP8, DYNLRB2, DZIP1, DZIP1L, ECI1, EDNRA, EEF1A1, EEF1B2, EEF1D, EEF1G, EEF2, EEPD1, EFNB1, EGFL6, EGFR, EGR1, EGR2, EHD4, EHF, EID1, EIF3G, EIF3H, EIF3M, EIF4B, EIF4G2, EIF4G3, ELF3, ELF5, ENAH, ENC1, ENG, ENOX1, ENPP3, ENTPD1, EPAS1, EPB41L2, EPCAM, EPS15, ERBB3, ESR1, ESRP1, ETS2, ETV5, EVPL, EXPH5, EZR, F11R, F3, FABP5, FADS1, FAM13C, FAM177A1, FAM184A, FAM20C, FAM241B, FAM32A, FASN, FAT1, FAU, FBLIM1, FBN1, FBXL22, FBXO32, FCGBP, FDPS, FERMT1, FERMT2, FEZ1, FGF1, FGFR1, FGFRL1, FHOD3, FILIP1L, FKBP9, FLNA, FLNB, FLOT2, FLT1, FMOD, FNDC1, FNDC7, FOSB, FOXN3, FOXO1, FRK, FRMD6, FRMD8, FRYL, FST, FSTL1, FTH1, FUCA1, FURIN, FXYD3, FXYD5, FZD7, G0S2, GABARAP, GADD45A, GADD45B, GALNT18, GALNT3, GALNT7, GARIN4, GAS1, GAS6, GASK1B, GATA3, GATD3, GCC2, GDF15, GEM, GFRA3, GFUS, GGH, GGTA1, GJA1, GJB1, GJB2, GK, GKAP1, GLS, GLUL, GM2A, GNB2, GNG13, GOLGA4, GOLGB1, GOLIM4, GOLM2, GPC4, GPCPD1, GPM6B, GPNMB, GPRC5B, GPSM2, GPX8, GRB14, GRPEL2, GSTA4, GSTP1, GTF2I, H3-3B, H4C2, HACD1, HBEGF, HDGFL3, HEPACAM2, HES1, HGF, HID1, HIF1A, HINT2, HIVEP3, HM13, HMGN2, HOOK1, HOPX, HSDL2, HSP90AA1, HSP90AB1, HSPA1B, HSPA2, HSPA4L, HSPA5, HSPA8, HSPB8, HSPH1, HTRA1, HUNK, ICA1, ICAM1, ID2, ID4, IDH1, IER3, IER5, IFITM3, IFRD1, IGF2R, IGFBP2, IGFBP4, IGFBP7, IGSF10, IL17B, IL33, IL6R, IMPDH2, INHBB, IQGAP1, IQGAP2, IRAG1, IRF1, IRF6, IRS2, IRX3, IRX4, ISG20, ITGA1, ITGA6, ITGB1, ITGB6, ITM2B, ITPKC, ITPR1, ITPR2, IVNS1ABP, JAG2, JAM2, JAM3, JMJD1C, JMY, JUN, JUNB, JUND, JUP, KANK1, KCNH1, KCNQ5, KCTD4, KIDINS220, KIF5B, KIRREL1, KIT, KITLG, KLC3, KLF13, KLF5, KLF6, KLF7, KLHL29, KMT2A, KMT2E, KRAS, KRT14, KRT15, KRT17, KRT18, KRT19, KRT23, KRT5, KRT8, LAD1, LALBA, LAMA1, LAMB1, LAMB3, LAMC1, LAMC2, LAPTM4A, LASP1, LBP, LEFTY1, LGALS3, LGALS7, LGMN, LHFPL6, LIFR, LIMA1, LIMS2, LIPA, LIX1L, LMNA, LMO1, LMO7, LMOD1, LPAR1, LPIN2, LPL, LRBA, LRP1, LRP12, LRP6, LRRC8C, LSR, LTBP4, LTC4S, LUZP1, LYN, MACROH2A2, MAGI1, MAGI2, MAGI3, MAGT1, MAL2, MAN1A1, MAN2A1, MANF, MAP1LC3A, MAP3K1, MAP3K20, MAP7, MAPK13, MAPKAPK3, MAPRE1, MARCKS, MARVELD3, MATN2, MATR3, MBNL2, MBP, MCTP2, MDK, MDM2, ME1, MED10, MEF2C, MERTK, MET, MFGE8, MFSD6, MGARP, MGLL, MGP, MGST1, MGST3, MIA2, MICOS10, MIEN1, MINDY2, MLPH, MME, MMP2, MPDU1, MPPED2, MPRIP, MPST, MPZL2, MRFAP1, MRPS33, MSRB1, MSRB3, MT-CO1, MT-CO3, MT1M, MT2A, MTMR10, MUC15, MUSTN1, MVP, MXRA8, MYB, MYH11, MYL12A, MYL6, MYL9, MYLK, MYO5B, MYO5C, MYO6, MYOF, N4BP1, NACA, NASP, NAXD, NCALD, NCOA1, NDRG1, NDUFA11, NDUFB9, NECTIN1, NECTIN2, NECTIN3, NECTIN4, NEDD4, NEDD9, NEXMIF, NEXN, NFE2L2, NFIA, NFIL3, NFKBIA, NFKBIZ, NFYB, NHERF1, NIBAN1, NID1, NME2, NME3, NNAT, NOP53, NOTCH1, NPAS2, NPC2, NPDC1, NPTN, NR1I4, NRG1, NRG2, NRIP1, NRP1, NRP2, NT5E, NTAN1, NTN1, NTRK3, NUCB2, NUDT4, NXPH3, OAZ1, OCLN, OGFRL1, OLA1, OLAH, ORAI1, OSMR, OSR1, OVOL1, P2RX4, P3H2, P4HB, PABPC4, PALM2AKAP2, PALS1, PANX1, PAPSS1, PARD6B, PARD6G, PARP14, PAWR, PBX3, PBXIP1, PCDH18, PCDH7, PCDHGC3, PCLO, PCM1, PCP4, PDCD4, PDE4B, PDE7A, PDGFA, PDIA3, PDK4, PDLIM2, PDLIM3, PDLIM4, PDLIM7, PDPN, PDZD2, PDZRN3, PEBP1, PEG3, PERP, PFKP, PFN1, PGF, PGM5, PHACTR2, PHB1, PHLDA1, PHLDA3, PHLDB1, PIK3CB, PKIB, PLA2G12A, PLA2R1, PLAAT3, PLAC8, PLCE1, PLD5, PLEKHA4, PLEKHF1, PLET1, PLIN2, PLK2, PLK3, PLOD1, PLP2, PLPP1, PLPP2, PLPP3, PLSCR1, PLTP, PLXDC2, PLXNB2, PMEPA1, PMVK, PNRC1, PODXL, POF1B, POGLUT1, POPDC2, POR, POSTN, PPFIBP1, PPIA, PPL, PPM1L, PPP1CA, PPP1R12A, PPP1R12C, PPP1R14A, PPP1R14B, PPP1R36, PPP1R9A, PRAG1, PRDX4, PREX2, PRICKLE2, PRKCA, PRLR, PRNP, PROCR, PRR27, PRR7, PRSS22, PRSS23, PSAP, PSMA7, PSMB9, PSME1, PTBP3, PTGDS, PTGES, PTGES3, PTMS, PTN, PTPN1, PTPN14, PTPRF, PTPRM, PTPRZ1, PURB, PXDC1, QSOX1, RAB11FIP1, RAB17, RAB20, RAB25, RAB31, RAB32, RAB3D, RAB5IF, RACK1, RAI14, RALBP1, RASD1, RASEF, RASGRP3, RASL10A, RASL11A, RASL12, RB1, RBM47, RBMS3, RBP1, RBPMS, RCN3, RELL1, RELN, RERE, RFLNB, RHEB, RHOJ, RHOV, RHPN2, RNASET2, RND1, RND3, RNF10, RNF19B, ROBO2, ROCK1, ROCK2, ROGDI, ROR2, RPH3AL, RPL10, RPL10A, RPL11, RPL12, RPL13, RPL14, RPL15, RPL17, RPL18, RPL18A, RPL19, RPL22L1, RPL23, RPL23A, RPL24, RPL26, RPL27, RPL27A, RPL28, RPL29, RPL3, RPL30, RPL31, RPL32, RPL34, RPL35, RPL36, RPL36A, RPL36AL, RPL37A, RPL39, RPL4, RPL41, RPL5, RPL6, RPL7, RPL9, RPLP0, RPLP1, RPN1, RPRM, RPS10, RPS11, RPS12, RPS15, RPS15A, RPS16, RPS17, RPS18, RPS2, RPS20, RPS21, RPS23, RPS24, RPS25, RPS28, RPS29, RPS3, RPS3A, RPS4X, RPS5, RPS7, RPS8, RPSA, RRAGA, RRAS, RRBP1, RTN4, RYR3, S100A6, S100B, SAMD4A, SCAMP2, SCARA3, SCARB1, SCG5, SCHIP1, SCNN1A, SCNN1B, SCNN1G, SDC2, SDF2, SDK2, SEC11C, SEC61B, SEMA3A, SEMA3C, SEMA5A, SEMA6D, SERPINB5, SERPINB9, SERPINE1, SERPINE2, SERPINH1, SESN3, SETBP1, SFR1, SFRP1, SFRP2, SGK1, SH2D4A, SH3GLB1, SHANK2, SHROOM3, SLC14A1, SLC1A1, SLC20A1, SLC22A23, SLC25A25, SLC25A4, SLC2A4, SLC30A4, SLC34A2, SLC38A2, SLC3A2, SLC41A1, SLC43A2, SLC44A1, SLC45A3, SLC50A1, SLC6A14, SLC7A11, SLC7A5, SLC8A1, SLIT3, SLK, SLMAP, SMAGP, SMAP1, SMARCA1, SMARCA2, SMARCE1, SMIM22, SMIM3, SMOC2, SMTN, SNAI2, SND1, SNORC, SOBP, SOCS1, SOCS3, SOCS5, SON, SORBS1, SORT1, SOSTDC1, SOX9, SPARC, SPATA13, SPATS2L, SPCS2, SPECC1, SPEG, SPHK1, SPINT1, SPINT2, SPRED1, SPRY1, SPTBN2, SQOR, SREBF1, SRGN, SRPX, SSR4, ST14, ST6GALNAC2, STAP2, STARD10, STC1, STC2, STK39, STMN1, STON2, STRBP, STRN3, STX16, SVIL, SYNM, SYNPO2, SYTL2, TACC1, TACSTD2, TAF10, TAGLN, TAGLN2, TALDO1, TAOK3, TAX1BP1, TBX3, TC2N, TCEAL9, TEAD1, TECR, TENM2, TEP1, TES, TF, TFAP2B, TFAP2C, TFRC, TGFB1I1, TGFB3, TGFBR3, TGM2, THRSP, TIAM1, TIMM13, TIMP1, TIMP2, TIMP3, TIMP4, TINAGL1, TIPARP, TLCD4, TLL1, TLN1, TM4SF1, TM9SF3, TMCC3, TMED10, TMED3, TMED9, TMEM123, TMEM150C, TMEM165, TMEM179B, TMEM200C, TMEM47, TMOD3, TMPRSS2, TMSB10, TMSB4X, TMTC4, TNFRSF11B, TNFRSF21, TNFSF10, TNS1, TNS3, TOB1, TP53I3, TP63, TP73, TPD52, TPM1, TPM2, TPM4, TPR, TRAPPC6A, TRIL, TRIM2, TRIOBP, TRMT6, TRPS1, TSC22D1, TSHZ2, TSPAN1, TSPAN12, TSPAN2, TSPAN3, TSPAN7, TSPO, TTC28, TUBA1A, TUBB2A, TXNIP, UBA52, UGT1A1, ULK1, UNC5B, UPK1B, USP6NL, VAV3, VCAN, VCL, VDAC1, VIM, VPS13C, VPS37B, VSIR, VTCN1, VWA1, WBP1L, WDR1, WFDC2, WIPF1, WLS, WNT4, WNT6, XBP1, XDH, YBX3, YES1, YWHAE, YWHAQ, ZBTB20, ZBTB43, ZC3H12A, ZC3H12C, ZFAND2A, ZFHX3, ZFP36L1, ZFP36L2, ZMYND8, ZNF106
